Paper: PMC6325071
Source: Rummagene, which extracts columns of genes from supplementary tables. Genes are given as human symbols even where the study used another organism, and not in the table's order.

Column: mmc9.xlsx-Table_S9-Supplementary_Table_9_37-list_of_candidate_genes
Caption: genes, we focused on 37 genes that appeared in all three types of variations (**Table S9**)  Table S9. 37-List of Candidate Genes
Genes (28): SLC9B1 P2RY8 INPP5A ACSL3 PKD1L2 NRXN3 DMD DHRSX LRP1B TAX1BP1 GPC5 TP63 CRLF2 RPH3AL DIP2B PTPRN2 NSUN6 ENAH PCSK5 ASMT CSF2RA ANTXR2 KCNJ18 DPP6 ZNF713 GRID2 FMN2 CAMK1D

Column: mmc8.xlsx-Table_S8-Supplementary_Table_8_2174_genes_annotated_by_three_variations
Caption: all variations on autism, we focused on a total of overlap 2,174 DVMT-related genes (**Table S8**)  Table S8. 2,174 Genes Annotated by Three Variations
Genes (1706): USP17L7 CERS4 TMEM41B KCNJ6 ANGPT1 NF1 KCNQ5 WRAP73 TBC1D1 PCCA IL1RAPL2 PRAMEF10 HCN1 ALPK2 ESCO2 ADAMTS14 ACSM3 DCAKD PABPN1L STKLD1 ADAMTS3 CDH13 BOK PDE12 RBFOX1 RASA3 SRBD1 AHRR ZDHHC11B WWC2 PRKCE EBF1 OTUD7A PDE7B RGPD5 XKR4 GAGE12D KIF1A PSG2 SLC12A7 TBC1D3B THSD7B TBC1D22A PEAK3 RUNDC3B SHROOM2 ADPRHL1 FAM184A CALY VPS53 ZNF57 SGCZ RSRC2 COG4 PCDH15 NCALD ETV6 DARS2 CREBBP CPB1 NDST4 BFSP2 SCML4 DIP2B RANBP17 BCAR3 SEMA3C AFAP1L2 CLCNKB TRA2B NUCKS1 HSD17B14 PADI1 ATMIN DENND1B RNFT2 GANC SSX1 SPAG17 ZNF431 SCAP MAP3K13 PATJ AMPH CFAP61 TMEM170B CCZ1 BMPR1A CSMD2 KLHL2 LRRTM4 PGM2L1 ERICH6 SEL1L2 TLCD5 FAM185A FAM241A KLK10 COX10 NAT8 DVL3 PDIA5 BOP1 PAN3 TIPIN GZMB SPTA1 NOCT PRAMEF27 QTGAL HOMER2 HSDL2 SIK3 PFKP WWOX STON2 CDKAL1 ARFGEF2 TOX2 KCNMA1 MOXD1 DCLK2 SMIM31 SLC9D1 SNX3 WNK1 CUX2 POU4F2 GRK5 INTU NEGR1 PEX5L SOCS6 GSPT1 GTF2IRD2 CELA3B RPTOR DLGAP1 KLRC2 PITRM1 CCNY SFMBT1 ANO2 ERBIN TUSC3 FAM25C MTIF3 CSF2RA DCAF6 MAPKAP1 ASAH2 RHOT2 FRYL PRODH KATNBL1 LCMT1 PSG5 NALF1 CHST9 ANKRD11 PRKCB IL34 B4GALNT3 IGF1R SH3RF3 MACROD2 ARID4B SLIT2 OPRM1 GPHN GPR149 AVL9 BCAR1 SYCE1 MCF2 XRN2 ZNG1E RASGRP4 CDK12 TRAPPC9 NTRK2 PTGER2 DEFB106A EEA1 AP3S1 CCZ1B MYOM2 SH3BP2 AGAP4 UTP20 ADCY8 PLEKHA7 BASP1 GMDS MUC19 NUTM2G DPP6 ZNF723 PTPRA PRAMEF4 NDFIP1 CHD1L ADAMTS6 CFAP206 MMP20 RBFOX3 CES4A GRIN3A RCSD1 NCEH1 SPARCL1 LINGO1 EXOC4 VAMP7 B4GALNT2 FAF1 ABO GBA3 SEC23B SLC9A3 MUC4 TP63 FYTTD1 PYGL WDR41 WASHC2C MCM8 STC2 AMZ1 NTM PTPRU LMOD2 CT45A3 MPHOSPH8 PCDH11Y CACNG8 RBM33 STAU2 ADAMTSL3 ACBD6 PCDH1 PRKG1 CCDC192 SPATA31A1 ZNF391 INPP5A ARHGAP42 DAB1 OR5H14 CERS3 BSN NALCN ZNF346 LHFPL3 ZC3H12C MCC SLC16A13 KCND2 RIMS2 GPHRB HP TBC1D3H UIMC1 TNFRSF10C BCAS4 PLPP4 MCTP1 USP51 OLFM3 PRKCA SEH1L HPR DLGAP4 SLC25A6 PTPRQ PRAMEF18 PIBF1 ARHGEF18 FCGR3B LTBP1 SUCLG2 MGA PDE3B MAN1C1 ITPR2 GABRG3 XIRP2 MLLT3 DDAH1 LMTK1 RAB43 C17orf58 PPP2R2D CLSTN2 RASSF5 SDHA CD38 NOTCH3 ESR1 TPCN1 MAGT1 CAMKMT WDR25 ANXA4 TNFRSF10A RYR2 STARD7 TRIR MMP2 DCDC2C PSD3 ZNF735 COL27A1 C6orf15 CYP11B2 CNTN1 TNKS ART3 TRPM3 RAB27A RGPD8 CEACAM3 KDM4E PKHD1 GAK SLC35E2B QKI TPD52 PCMT1 FGF12 PGM5 YEATS2 RNF144B CAMK4 POTEC PTPRJ ACSL3 WARS1 EIF3A BCAS3 PTCH1 RP1 TNS1 KLHL32 HDAC4 RIMS1 ARMC1 STK38L ACAP3 RAD51B OR5H15 HEPN1 SHANK2 HTR2C CPSF1 FCGR3A BAGE5 FANK1 SCHIP1 SYNPR IGFL3 ANKRD30B PTPDC1 ABR SIKE1 ANKFN1 RPH3AL HMGCR GOLM1 PGCKA1 WDR45B ANKLE2 EEIG2 CSGALNACT1 LRRK2 FREM3 ANK3 KCNH7 PXDN RNF115 NHS TMEM225B PIAS4 F2 RABGAP1L SUPT3H VIPAS39 MYMK PRPSAP2 NTSR1 KANK1 MAML3 PSME4 GPC6 EYA1 PDZRN4 CLCN5 ITGB6 ADTRP CCDC91 DPP10 CMC1 PSPC1 MCCC2 TMEM192 TARP BAIAP2 HNRNPCL2 LRRC27 SYT9 DSE ZNF12 GPCPD1 ZFYVE28 EPB41L3 DNAH7 ASH1L FAM194C PID1 SNX6 UBE3D ANKRD12 RDH12 CCDC60 CDH7 PDLIM5 NBPF14 PATE4 RNF44 SLA2 SNX25 TMEM178B PSG11 OCRL RGS17 SORCS3 NPNT POTEJ LRRC4C THRAP3 SACM1L ZNF518A CACNA2D2 LGALS9 MSI2 NUGGC SYNDIG1 ISY1-RAB43 SNTG1 RNF212 SP100 PPP6C GAGE7 STON1-GTF2A1L IDI1 CACNG2 USH2A CCDC138 ABL2 CNTNAP3B ABLIM2 SNX24 CAPN11 EGFR ANKS1A ANO9 ALDH1A2 FNDC1 CLASP2 LOC389831 ELMO1 LPP DNAH3 SBF2 ZNF257 ZDHHC11 MB21D2 SYPL1 MYRFL ADAM2 TBC1D3G ZGRF1 SGIP1 SDK2 MEI1 TRPS1 ELOVL5 RCC1L SDK1 FAM107B MEGF9 FYB2 TMEM114 DMXL2 PLEKHM3 SRPK2 ST6GAL1 LRMDA ZNF880 ASB9 EXOC3 GAGE12I PCGF5 CACNG7 ADGRB1 HDAC3 CNTN5 NGEF TACC2 RHCE ADGRA1 LHFPL6 SRSF10 CFAP44 OAZ2 REV1 GMPS PPIL6 RNF169 CAPN15 PLAC1 DYNC2I1 ATP9B TMEM120B ATP5PD IKBKB CFAP46 PDZD2 SFI1 PCSK5 KANSL1 IRS2 AGAP5 CSNK1G1 SYN3 OR8G1 PCNX1 CFAP99 CCDC13 PANX1 ZNF711 MUC6 OSBPL10 SLC10A7 CECR2 KLHL3 SPATC1 AGRN KCP AMDHD1 RGPD1 CACNA1B ALPP AGO1 PKN1 DNAH8 EXOC6 WIPF1 SPOCK3 GP1BB CAB39L NCS1 HSPE1-MOB4 NBPF9 CRLF2 ZNF362 SLC2A14 UCKL1 DIS3L2 FMR1 SPTLC2 POLR1A MGAT4C DMD PLXDC2 MRM3 GRIA2 RPRD2 HPSE2 HIGD1A DEFB130A ASRGL1 RNF17 ZBTB20 POTEB2 UGT2B7 ABHD12B CDH8 ANKRD28 STAT3 PLD5 WDR91 ATP6V1D GAGE12F SERPINF2 WRN CNTN6 FPGT-TNNI3K CIMIP6 GSTT2B WDFY4 CD5 ODF4 ZNF835 TMCC1 TAF3 SYT16 ARHGAP11B LOXL3 GAGE4 PALM POMZP3 MICU3 ZNF726 MLH1 OGFOD3 CHORDC1 ALDH1A3 ALG1L2 MRPL42 TIAM2 CADM1 NUP210 ENDOD1 ZC3HAV1 ADAM10 SLC67A1 TLN2 KLK7 SLC30A10 PAPPA2 ADAP1 CPN2 TKFC DEFB131B PDE4DIP EXOC2 TOX4 OS9 SHISA9 SCNN1A ATP10A CD8B ARFIP1 AGAP1 GALNT15 TNFRSF18 ZNF492 ZNF275 RNF14 ANO3 ABCC5 LRRN4 ANO1 USP45 BICRAL ZNF74 KCNH5 ZFAND2A CFHR1 MAGEA1 CIITA ECSCR CMIP CFDP1 SRGAP2 SHC3 GRIA3 STARD8 MR1 TUT4 TWIST2 TXLNB C18orf32 WBP1L D2HGDH APBA2 SLCO4A1 DPY19L2 MECOM SIRPB1 BCL2L14 ZNF727 CRLF3 SLC1A1 ARAP3 POPDC1 VIT RFPL4AL1 CTNND2 ZNF71 SKAP1 GTF2I CD24 PPP2R5A PPP1R12C DEUP1 ZNF99 BMPR1B CNTNAP5 LONP2 LSG1 ZP3 ADAM12 CACNA1C ANKDD1B POTEM MICB TTL CPNE4 CFHR4 LRRK1 MAP3K7 AFDN KSR1 HHAT GARIN1A ATP12A MBP ARID3C DHRS4 CNTNAP3 ELL2 NOL4 SLC9C1 TMEM132D RFPL4A TUBGCP2 DEFB106B EPHB1 CPNE7 PLIN4 RGPD3 ZNF16 APBB1IP ARMS2 NPIPA7 VMP1 BCL11A ABCA1 ZNF274 ADGRL3 MEF2C CDK19 LRRC69 PPP4R3B NBPF10 TRHDE CNN2 SV2C RFX3 FAM20C BAGE3 ATPAF2 TTC29 RREB1 DTX2 IL1RAPL1 SOX6 CEP20 N4BP2 TPO SLC4A8 CEP63 TCOF1 A2ML1 LINS1 PKD1L2 CAPN8 ZNF609 FGD6 PCDH7 DRAM1 RAB3C PTPN2 RABEP1 DRD3 FLI1 POTEI RIMBP2 TMTC1 LRP2 LGI1 ZNF7 CDH15 SCGB2A2 TMEM242 MED12L MALRD1 USP17L2 BPGM ROBO1 OR13C2 SLC9B1 SPATC1L IFT122 SMAD3 ANKRD30BL PIK3C3 CHST6 PKHD1L1 ZNF676 GYPA ADCY1 KIAA1614 XYLT2 TP73 POMT1 ENTREP1 ABTB2 GLIS1 PHF21A TBC1D9B DIAPH2 SGCD ALPK1 PIK3CB HMGCL TEX36 ERICH2 ACVR1C SBK2 ADCY2 KIAA1217 ZNF92 ZNF560 RPSA2 LRRC49 ACSM2A TET1 SEMA6A FCGR2C SUGCT TYW1 MUC12 ESRRB PDE6B TMEM50A PLA2R1 CHD5 RARB PRR5-ARHGAP8 ATP2B2 TPTE2 NPAS3 ANKRD27 ANKRD36 ADAMTS17 CDC34 DIP2C MITF MED13 DIP2A GCSH PIEZO2 DYSF ARHGAP8 KPNA2 ZNF528 ZNF765 PTGR1 EFNA5 ATRNL1 SSBP2 TMEM8B DEFB108B TCERG1L GZMA NRP1 MTUS2 FAM25G PABPC1 OR4A16 SLC1A2 AFF3 RIPOR2 RHD MAST2 ZDHHC13 PARVB PEX3 PRDM6 MBD3L2 CAP2 ABAT SLC20A2 EEF1AKMT1 FRMD4A OR6C3 DCLK1 ARIH2 NRXN1 ZNF705D ZFP64 CPNE5 ZNF714 VSTM4 AGPS TENM4 ATP6V0A4 CYTL1 ACSL5 SAMD11 MAML2 ZMIZ1 ZNF383 CNOT1 BCL2L1 CCDC117 JMY MARCKSL1 PSG7 ZNF483 SLC25A37 NBPF26 RNASET2 MBD4 MYO7B SPINK5 CHFR IQCJ-SCHIP1 RAP1GAP2 TRIM54 NBDY SLC66A2 PBRM1 SORCS2 CROCC2 WDPCP PLCXD3 CYP2A6 ABCB1 MGST3 SCMH1 ECRG4 ZNG1F CCDC15 LARP4 CATSPERT PRKD1 SYT17 SHC2 NSMCE2 MCUB FANCA WASF1 ABCG2 CDH12 SLC15A5 HHLA2 CEL ANK2 RNF145 WWP2 NBPF12 NPIPB11 CDK11A OR4A15 ZNF681 PSG9 VRK1 AKAP6 DNAH14 FMN1 TMEM63C RASGEF1C TANGO6 NDFIP2 IL3RA DELE1 GALNT11 GOLGA6L2 SGSM3 RELL2 HMGCLL1 C6 HCAR2 LMCD1 PECAM1 EVA1C USP20 PLSCR2 MON2 RELN ZNF320 SHROOM3 SCN11A ZFAT SNTB1 KCNJ18 KDM4C CACNA2D3 GSTT4 HPD ACTR3C ANKRD55 MRC1 CGAS HORMAD1 SLC39A11 STX6 EIPR1 SLC16A12 PLPPR3 GSTT2 SLCO1C1 OR2T34 IMMP2L ARHGEF12 RBPMS CLIC4 DYRK3 TMEM273 CYP4F3 PRIM2 ANKRD18B SERPINB7 PDLIM3 RAB22A SCFD2 PEPD MLIP SIPA1L3 NKAIN2 TAF2 CEP72 SEMA3A ITGA4 GOLGA3 KIFC3 EXD3 SYNM SPPL3 RHEX ZNF415 UTRN NXN CYP4F12 GRXCR1 CYP4Z1 PDLIM7 KCNIP4 CCSER1 MAGI3 MYO1D ANAPC1 ME3 NAF1 GIP TAOK3 TMPRSS15 ACSM2B KLF8 OXR1 HDHD5 RBMS3 PSG1 ADK SGSM1 SCN2A C1orf159 UMODL1 MBD3 OPRL1 ADGRV1 FMNL2 CDK7 DGCR2 BBS9 STK32A NPHP1 ZFR RHOT1 SLIT3 GPR19 ZFAND4 DACT2 ADGRB3 CCND3 RHBDL1 AP3B1 GINM1 ZC3H7A ATP11A ZNF534 ARHGEF35 ATP6AP2 MPP4 SYT1 GRIK2 NEUROG2 BCAS1 TBCE PRAMEF13 NBPF20 VKORC1L1 STON1 COL24A1 NLGN4X GLIS3 RPL17 PRAMEF19 KLRC1 COQ8A FRMD4B CELA3A GYPB RC3H1 RNF216 MYT1L ZNF208 YTHDC2 TUBB2A FMN2 ARHGEF7 ACTN1 KCNG2 APTX MAPK10 CDK11B FREM2 RYK UGGT2 SRGAP2C ACOT2 RAD54L ATP8B1 CBX3 APOBEC3F GRM4 DOP1B SERAC1 TENM2 SMOC2 TMC7 PSMD1 TPH2 SPATA17 UNC13C DHX57 SERPINB3 LPA PPM1H FGF14 WWC1 IARS1 AMZ2 MYO5A GNA12 CRPPA TMEM132C TCF7L1 IFNA7 ADARB1 ABRAXAS2 HKDC1 FAM8A1 POTEB SPPL2B PIK3R6 PRAMEF15 TMEM131 ABCC1 SLC13A3 BABAM2 CLIC5 NME7 GPC5 NCOR2 LRP1B RB1 RGPD4 GRIK3 LRRC8E ROR2 PCBP3 NCAM2 PCDH11X SOX5 ALDH3A2 ERBB4 ASMTL ADSS1 EPG5 RAB11FIP4 FCGBP NCAM1 NEDD4L CDH4 TLE4 GRM7 DLG2 P2RY8 NBPF19 CDRT15 GPRC5A ZNF665 COL23A1 PLXNC1 TBC1D3L CADM2 ASTN2 IFNA10 C1R ATP6V1A SENP7 GALNT14 MAOB NAALADL2 PPP6R3 GRID2 GALNTL6 FAM174B RARS2 TDRD9 GYPE NT5M NLRP1 PARD3B TJP2 WIPF2 HHIP DEAF1 CASTOR2 TNFRSF10B CEP131 CSNK1G2 CHRNA7 CUL4A FAM13A SLC25A21 BPHL PASD1 PRP4K SPDYE10 HACD2 C4BPA GNAL ICAM1 PADI4 MLPH DBH DCDC1 NDRG2 PIAS1 SPRY3 CT45A1 RRAS2 HRG SLC45A2 ARHGAP24 UNC13B DRC3 PALM2AKAP2 SPDYE16 GAGE6 CNOT10 FKBP5 NWD2 NOS1AP KLHL15 NFIX CCDC7 ZNF718 PCGF3 ACOT1 CNTNAP4 MTBP MUC5B MAPK8IP2 NKAIN3 CEMIP UNKL SHCBP1 FAIM2 PTPRF NUBPL CUX1 IFT52 CLPSL1 NRG1 GNS MCF2L CD99 TXNRD3 DCC KHK SEMA3E ADGRL4 RFC3 ZNF729 PPP1R12B TSGA10 LRP4 SGK1 RSRC1 PPP1R13L SHOX THSD4 GAGE12J ZNF493 TRIM74 SPANXA1 PTBP3 CNNM2 TIFA HEPACAM AFF1 GSTA1 PDGFA CAMKK1 CELF2 POLR3E P3H2 SEC14L5 NLGN1 EFCAB12 ALMS1 TERB1 CARMIL1 RHOJ TCAF2 NBPF8 KLHL29 EYS RGS7 ASMT FAM86B2 ZSCAN5A BDNF MYCT1 ZNF669 SLC14A2 NINL PRR7 SCN3A USP10 PSG8 PAIP2B DCDC2 PLGLB2 SLC4A5 PKP1 FAM131C TNNI3K JAG2 ZNF543 KCNAB2 KDM4B PCDH12 FCHSD1 KEAP1 PCCB IARS2 EIF5AL1 ADARB2 BAGE SZT2 ACP6 UNC13A EHMT1 TDG MUC5AC MGAT5B STXBP5L ZNF98 FAM53A NFIA GET4 CST1 SIRAL2 RNLS CACNB2 HELZ2 CYP2B6 SKA3 ATP2B3 REDIC1 WDR27 SORBS1 FOXJ3 TULP4 COL4A6 ANKMY1 PROSER2 HACL1 CTBP1 PLCL2 KDM1A PHF20 MYBL2 GPR156 ITGA1 TRAPPC2L ANKRD31 TPK1 CFAP57 ATXN7L1 ENAH ADAM28 ZNF143 OR7A17 IQGAP3 GRB2 WWTR1 TMC2 MMS19 XCL1 RBMS1 KMT2C CDA PLGLB1 TRIM69 RAB37 CLIP2 FANCC EEF2K ABCG1 IDO2 SYT14 FOXD4L6 LMNB2 PASK SCG5 SLC35F3 HBZ CLPS CADPS CCBE1 HYDIN NSMF KIFAP3 CFHR3 CREG2 HDAC9 AGBL4 RSPH14 ALPG CYP2E1 MICAL2 LRRN1 RNF103-CHMP3 F10 ICA1 FAM110D DACH2 PLCH1 CTSH SPANXA2 ADIPOR2 PFKFB3 VPS45 MYOC FRAS1 CYP11B1 KAZN MALT1 TTC23 KRTAP5-5 CCDC73 ABCB5 ZNF705B CDK5RAP2 GAGE12G RNASEH2B TBC1D3I HERPUD2 CSMD1 DENND4A CRYBG1 PHF21B KHDRBS2 OLA1 SLC37A3 CNTNAP2 WDR17 KCNJ12 HEATR5A BPTF DHRS4L2 MAD1L1 SMC1B ITGBL1 KNDC1 TSHR ASB7 ANKRD20A1 VAV2 UBE2E3 VEZF1 METTL21A FBXL13 ZNF765-ZNF761 SHISA6 MAMLD1 SLC9A2 GAGE5 CFAP221 UGT2B28 CCDC57 TRPM2 ERICH1 TJP3 AP1AR NIBAN1 RPL17-C18orf32 ZNF670 AP3D1 CTNNA2 FAM86B1 DYM ANKRD33B WASF2 FHIT PARD3 SMAP1 PRLH SMYD3 SMOX NRXN3 EPSTI1 RAB7B NSUN6 ELOVL6 PDSS1 EIF4ENIF1 DENND2C GUCY1A2 NPIPA8 NOS2 DOCK7 SLC12A1 NDUFA10 ERP44 TIAM1 VCF1 ZNF713 CALN1 DEFB130B GABBR2 DDX6 ARHGEF26 SPACA9 CAMTA1 CFAP299 BANK1 PEX5 TENT4B WAC EPHX1 TBC1D5 CNTN4 LINGO2 NCBP3 KALRN PXK THADA ZNF761 MASP2 DOCK5 KIAA0825 IL2RA CFAP74 SPANXC PDE4B STAT6 KLF13 DIRAS1 GNPDA1 ARHGAP20 ZNF385B ANTXR2 RPIA ABI1 SCAPER ADGB RBFOX2 PITPNA ZNF536 ZNF888 HGD GRTP1 DGKB CTPS2 TXNRD2 TEP1 AGAP9 PGBD5 PRAMEF14 TMEM38B XPR1 INO80 DSCAM GASK1A MAGEB3 BICDL1 PPP2R5E PRKAR1B SLC44A5 ZNF695 PRSS57 MANSC1 ABCC6 ZNF717 SLC25A24 HEBP1 ADAM18 TNFRSF10D PIGU MTMR7 THAP4 PPP1R26 SRGAP2B DOCK1 COL22A1 PSG6 SUMF1 TAFA5 GTPBP6 PDE1C IL9R DMPK POTEG GPHRA CLTB CCDC175 CAMK1D MARCO AGPAT5 NUP93 TAS2R31 BLM RCBTB1 DNAJC13 PITPNC1 TSNARE1 TBC1D3D CRIM1 AAGAB LMF1 FSTL4 SVOPL MDGA1 ZNF567 ZNF804B KCNIP1 GZMH SLC12A8 TCF25 ZNF679 SAMD12 EYA4 TMEM243 BAGE4 ANP32E NIPA2 PTPRN2 STAU1 ARF4 TRPM1 ARHGAP26 MAGI2 ATP8A2 TBC1D16 UPK3B F13A1 PATE3 FAM78B CCDC171 ENTREP2 NRG3 TTC34 IQSEC1 ZSCAN18 PPP1R1C PHKA1 SCRN3 MSH3 CT45A10 BANP PSG4 FAT3 CASP8 LMNTD1 GRK3 MYO9A HAPLN1 PRPF3 GALNT9 NRIP3 BMPR2 ZNF516 TAX1BP1 PDGFD ARSB PTPRD SH3BP4 PRKN SEMA6D MUC16 PDIA6 CD163L1 KIF2A ST8SIA1 IPCEF1 ZNF124
